Source: Rummagene, which extracts columns of genes from supplementary tables. Genes are given as human symbols even where the study used another organism, and not in the table's order.

Genes (17): CD36, DGAT1, ELOVL5, FABP3, FABP5, GPX1, GPX4, LDLR, LIPE, PLIN2, PLIN3, PNPLA2, PPARG, PPARGC1A, PPARGC1B, SOD1, SOD2
Column: fvets-12-1703475.nxml-Table_2-Gene

Genes (16): CD36, CPT1A, DGAT1, FABP3, FABP5, FASN, GPX1, GPX4, LDLR, LPL, PLIN2, PLIN3, PPARG, PPARGC1A, PPARGC1B, SOD1
Column: fvets-12-1703475.nxml-Table_3-Gene

Genes (35): ABCA1, ABHD5, ACSL3, ACTB, CAT, CD36, CPT1A, CPT1B, DGAT1, DGAT2, ELOVL5, ELOVL6, FABP3, FABP5, FASN, GAPDH, GPX1, GPX4, H2AZ1, LDLR, LIPE, LPL, PLIN2, PLIN3, PLIN5, PNPLA2, PPARG, PPARGC1A, PPARGC1B, PPIA, RPL15, RPL8, SCD, SOD1, SOD2
Column: Data_Sheet_1.xlsx-oligo-mRNA-Unnamed_1

Paper: PMC12849768
